Paper: PMC4967895
Source: Rummagene, which extracts columns of genes from supplementary tables. Genes are given as human symbols even where the study used another organism, and not in the table's order.

Column: srep30624-s2.xls-TableS1_gbcrc_human-Unnamed_1
Caption: Supplementary Table 1
Genes (2118): ABCB1 ABCB4 ABCB5 ABCC1 ABCC2 ABCC3 ABCC4 ABCC5 ABCE1 ABCG2 ABI1 ABL1 ABO ACE ACE2 ACHE ACKR2 ACKR3 ACLY ACO2 ACOXL ACP1 ACRBP ACSL5 ACTR2 ACVR1 ACVR2A ACY1 ADA ADAM10 ADAM17 ADAM23 ADAM28 ADAMTS12 ADAMTS13 ADAMTSL3 ADAR ADCY2 ADCYAP1 ADCYAP1R1 ADGRE5 ADGRF3 ADH1A ADH1B ADH1C ADIPOQ ADIPOR1 ADIPOR2 ADK ADM ADM2 ADORA1 ADORA2B ADORA3 ADRB2 ADRB3 ADRM1 AFDN AFP AGER AGFG1 AGO2 AGT AGTR1 AGXT AHCY AHR AHSG AICDA AIFM1 AIFM3 AIM2 AIMP1 AIP AJUBA AKAP10 AKAP12 AKAP4 AKAP9 AKR1B1 AKR1B10 AKR1C1 AKR1C3 AKT1 ALB ALCAM ALDH1A1 ALDH1B1 ALDH1L1 ALDH2 ALK ALOX12 ALOX15 ALOX5 ALX4 AMACR AMBRA1 AMD1 AMER1 AMER3 AMPD1 ANAPC1 ANG ANGPT1 ANGPT2 ANGPTL4 ANGPTL6 ANTXR1 ANXA1 ANXA10 ANXA11 ANXA5 APAF1 APC APEX1 APMAP APOA1 APOB APOBEC3G APOC3 APOD APOE APP APTX AQP1 AQP3 AQP4 AQP5 AQP8 AQP9 AR ARF6 ARG1 ARHGAP6 ARHGAP8 ARHGDIA ARHGDIB ARHGEF12 ARHGEF7 ARID1A ARID1B ARID2 ARL11 ARMCX1 ARNT ASB9 ASCC3 ASCL2 ASNS ASTE1 ATF1 ATF3 ATG10 ATG12 ATG2B ATG5 ATG9B ATIC ATM ATOH1 ATP11A ATP2A2 ATP2A3 ATP5F1E ATP5PF ATP7B ATPSCKMT ATR AURKA AURKB AXIN1 AXIN2 AXL B2M B3GNT8 B4GALT1 B4GALT3 B9D2 BACH1 BAD BAMBI BARD1 BARX1 BAX BBC3 BCAR1 BCAT1 BCL2L1 BCL2L11 BCL2L12 BCL3 BCL6 BCL9 BCO1 BCR BDNF BGN BHMT BICC1 BID BIK BIN1 BIRC2 BIRC3 BIRC5 BIRC6 BIRC7 BLCAP BLM BMAL2 BMI1 BMP1 BMP2 BMP3 BMP4 BMP7 BMPER BMPR1A BMPR2 BNIP3 BOP1 BRAF BRAP BRCA1 BRCA2 BRD4 BRI3 BRIP1 BSG BTF3 BTG4 BTK BTRC BUB1 BUB1B BUB3 C1GALT1 C1GALT1C1 C1QBP C2orf68 C3 CA11 CA12 CA2 CA6 CA8 CA9 CABLES2 CACNA1C CACUL1 CACYBP CADM1 CADM3 CADM4 CALB2 CALCA CALR CAMP CAPN10 CARD10 CARD8 CARM1 CARTPT CASP1 CASP10 CASP14 CASP3 CASP6 CASP7 CASP8 CASP8AP2 CASP9 CASR CAT CATSPER3 CAV1 CAV2 CAVIN2 CBFB CBL CBS CBX1 CBX7 CCAR2 CCDC190 CCDC88A CCKBR CCL1 CCL11 CCL17 CCL18 CCL2 CCL20 CCL21 CCL24 CCL25 CCL5 CCN1 CCN2 CCN4 CCN5 CCN6 CCNA2 CCND1 CCND2 CCNDBP1 CCNE1 CCNH CCR2 CCR4 CCR5 CCR6 CCR7 CD14 CD163 CD164 CD1D CD200 CD209 CD226 CD24 CD274 CD276 CD28 CD34 CD36 CD38 CD40 CD40LG CD44 CD46 CD55 CD59 CD80 CD82 CD86 CD8A CD9 CDA CDC14A CDC16 CDC20 CDC23 CDC25A CDC25C CDC40 CDC42 CDC45 CDC7 CDCP1 CDH1 CDH13 CDH17 CDH2 CDH22 CDH3 CDHR5 CDK20 CDK2AP1 CDK5 CDK5RAP3 CDK7 CDK8 CDKN1A CDKN1B CDKN2A CDKN2B CDX1 CDX2 CEACAM1 CEACAM3 CEACAM5 CEACAM6 CEBPD CELF2 CELF4 CENPA CENPB CENPC CENPF CENPH CES2 CETP CFH CFL1 CFLAR CFTR CGA CHD5 CHEK1 CHEK2 CHFR CHGA CHI3L1 CHKA CHPF CHRM1 CHRNA7 CHSY1 CHSY3 CHUK CIAPIN1 CIITA CISH CITED1 CITED2 CIZ1 CKAP4 CKB CLCN4 CLDN1 CLDN12 CLDN18 CLDN23 CLDN3 CLDN4 CLDN7 CLDN8 CLIC1 CLOCK CLPTM1L CLU CMTM2 CNDP2 CNN1 CNR1 COL10A1 COL11A1 COL1A2 COL4A5 COL4A6 COL6A3 COMT CORO2A CP CPA4 CPE CREB1 CREB5 CRIPTO CRKL CRP CRY1 CSE1L CSF1 CSF2 CSF2RB CSF3 CSF3R CSK CSMD1 CSMD3 CSNK2A1 CSNK2B CST1 CST5 CTCFL CTHRC1 CTLA4 CTNNA3 CTNNB1 CTNNBIP1 CTSB CTSH CTSL CTTN CUBN CUL4B CX3CL1 CX3CR1 CXADR CXCL1 CXCL10 CXCL12 CXCL14 CXCL2 CXCL5 CXCL8 CXCR1 CXCR2 CXCR3 CXCR4 CXCR5 CXCR6 CYBA CYCS CYFIP2 CYLD CYP11A1 CYP17A1 CYP19A1 CYP1A1 CYP1A2 CYP1B1 CYP24A1 CYP27B1 CYP2A6 CYP2C19 CYP2C8 CYP2C9 CYP2D6 CYP2E1 CYP2R1 CYP2W1 CYP3A4 CYP3A5 CYP7A1 CYRIB CYSLTR1 CYSLTR2 DACH1 DACT1 DACT3 DAD1 DAPK1 DAPK2 DBP DCBLD1 DCC DCN DDB2 DDIT3 DDX17 DDX25 DDX5 DDX6 DEFA6 DEK DES DESI2 DEXI DHFR DHX32 DHX36 DIABLO DICER1 DIP2B DIS3 DIXDC1 DKC1 DKK1 DKK2 DKK3 DKK4 DLC1 DLEC1 DLG1 DLG5 DLL1 DMP1 DNAAF4 DNAJA3 DNAJB4 DNM1L DNMT1 DNMT3A DNMT3B DNPEP DOK2 DOT1L DPEP1 DPP4 DPP6 DPYD DPYS DPYSL2 DRD2 DRD3 DRD4 DSC1 DSC2 DSC3 DSCC1 DSTN DTL DTYMK DUOX2 DUSP10 DUSP4 DUT DVL1 DVL2 DVL3 DYNLRB1 E2F1 E2F2 E2F3 EAF2 EBAG9 ECRG4 EDIL3 EDN1 EDN2 EDN3 EDNRA EDNRB EEF1E1 EFEMP1 EFEMP2 EFNA1 EFNA2 EFNB1 EFNB2 EGF EGFL7 EGFR EGLN1 EGLN2 EGLN3 EGR1 EHF EHMT1 EHMT2 EIF3C EIF3H EIF3M EIF4E EIF5A ELAVL1 ELF3 ELK1 EML4 EMX2 EN1 ENDOG ENG ENO1 ENPP2 ENPP3 ENPP7 ENTR1 EP300 EP400 EPAS1 EPCAM EPHA1 EPHA2 EPHA4 EPHA7 EPHB1 EPHB2 EPHB4 EPHB6 EPHX1 EPHX2 EPO EPS8 ERBB2 ERBB3 ERBB4 ERCC1 ERCC2 ERCC3 ERCC4 ERCC5 ERCC6 EREG ERG ERN1 ESM1 ESR1 ESR2 ESRP1 ESRRA ESRRG ETS1 ETS2 ETV4 EVL EXO1 EXTL3 EYA4 EZH2 EZR F10 F13B F2 F2R F2RL1 F2RL2 F2RL3 F3 F5 F7 FABP2 FABP6 FADD FADS1 FADS2 FAM3B FANCD2 FANCG FAP FAS FASLG FASN FBP1 FCGR1A FCGR2A FCGR3A FDPS FEM1B FEN1 FES FFAR2 FFAR4 FGA FGF18 FGF2 FGF20 FGF23 FGF4 FGF6 FGF7 FGFR1 FGFR2 FGFR3 FGFR4 FHIT FHL2 FLCN FLT1 FLT3LG FLT4 FMNL2 FMO3 FN1 FOLH1 FOLR1 FOS FOSL1 FOXC2 FOXF1 FOXM1 FOXO1 FOXO3 FOXO4 FOXP3 FOXQ1 FPGS FRZB FSCN1 FSCN2 FUCA1 FURIN FUS FUT1 FUT2 FUT3 FUT4 FUT6 FXYD3 FZD1 FZD3 FZD5 FZD7 GADD45A GADD45G GAL GALNT12 GALR1 GAPDH GART GAS1 GAS6 GAST GATA1 GATA2 GATA3 GATA4 GATA5 GATA6 GBP1 GC GCLC GDF11 GDF15 GDNF GGH GH1 GHR GHRL GHSR GINS1 GINS3 GIPC1 GJA1 GJB1 GJB2 GJC1 GLB1 GLI1 GLI3 GLRX3 GLS GLS2 GMDS GNAS GNB4 GNPTG GOLPH3 GOPC GPATCH1 GPD1 GPI GPR143 GPX1 GPX2 GPX3 GPX4 GRB2 GREM1 GRIN2A GRP GRPR GSDMC GSDME GSK3A GSK3B GSN GSPT1 GSTA1 GSTA2 GSTA4 GSTM1 GSTM2 GSTM3 GSTO1 GSTO2 GSTP1 GSTT1 GSTT2 GUCA2A GUCY2C GUSB GZMA GZMB H2AX H3-4 HABP4 HAMP HAO1 HAX1 HDAC1 HDAC2 HDAC3 HDAC6 HDAC9 HDGF HECA HES1 HEY1 HFE HGF HHEX HIC1 HIF1A HIP1 HIPK1 HIPK2 HK2 HLA-A HLA-B HLA-C HLA-DQA1 HLA-DQB1 HLA-DRB1 HLA-E HLA-G HLTF HMGA1 HMGA2 HMGB1 HMGB2 HMGCR HMMR HNF1A HNF4A HNRNPA1 HNRNPF HNRNPH1 HNRNPK HNRNPM HOXB13 HOXB8 HP HPGD HPRT1 HPSE HRAS HRH1 HRH2 HRH4 HRK HSD11B1 HSD11B2 HSD17B1 HSD17B2 HSD17B3 HSF1 HSP90AA1 HSPA12A HSPA1A HSPA4 HSPA4L HSPA5 HSPA8 HSPA9 HSPB1 HSPB2 HSPD1 HSPE1 HTATIP2 HTRA2 HVCN1 HYAL1 HYAL2 HYAL3 ICAM1 ID1 ID4 IDO1 IFITM3 IFNG IFNGR1 IFT38 IGF1 IGF1R IGF2 IGF2BP1 IGF2BP2 IGF2BP3 IGF2R IGFBP1 IGFBP2 IGFBP3 IGFBP4 IGFBP6 IGFBP7 IKBKB IKZF1 IL10 IL12A IL12B IL13 IL13RA1 IL13RA2 IL15 IL16 IL17A IL17F IL18 IL1A IL1B IL1RN IL21 IL22 IL23A IL23R IL24 IL2RA IL3 IL32 IL4 IL4R IL6 IL6R ILK IMPDH2 ING1 ING2 ING4 INHBA INS INSIG2 INSL5 INSR IP6K2 IQGAP1 IRF3 IRF7 IRGM IRS1 IRS2 ISL1 IST1 ITGA1 ITGA2 ITGA3 ITGA5 ITGA6 ITGA9 ITGAV ITGB1 ITGB2 ITGB3 ITGB4 ITGB6 ITLN1 ITPR3 JAG1 JAK1 JAK2 JAK3 JMJD6 JUN JUP KAT5 KCNH1 KCNH2 KCNK9 KDM1A KDM3A KDM4A KDM4B KDM5B KDR KEAP1 KHDRBS3 KIF14 KIF18A KIF2C KIN KIR2DS4 KIR3DL1 KISS1 KIT KITLG KL KLF4 KLF5 KLF6 KLF9 KLHL18 KLK1 KLK10 KLK11 KLK14 KLK3 KLK4 KLK6 KLK7 KLRK1 KMT2C KPNB1 KRAS KRT18 KRT19 KRT20 KRT23 L1CAM LAMA5 LAMB1 LAMB3 LAMC1 LAMC2 LAPTM4B LASP1 LCN2 LCORL LCP1 LCT LDHA LEF1 LEMD1 LEP LEPR LGALS1 LGALS3 LGALS3BP LGALS4 LGMN LGR5 LIFR LIG1 LIG3 LIG4 LILRB1 LIMA1 LIMK2 LIMS1 LIN28A LIN28B LIPC LLGL1 LMAN1 LMNA LMTK3 LONRF1 LOX LOXL3 LPAR1 LPAR2 LPAR3 LPAR4 LPCAT4 LPL LRATD1 LRG1 LRIG1 LRP1 LRRFIP1 LRRK2 LSR LTA LTBP1 LTBP4 LTC4S LUM LYN LYPD3 MACC1 MACROH2A1 MAD2L1 MAD2L2 MADD MAF MAGEA1 MAGEA3 MAGI3 MAL MAN2A1 MANBA MAP1LC3A MAP1LC3B MAP2K1 MAP2K2 MAP2K4 MAP2K5 MAP2K7 MAP3K8 MAP4K1 MAP7 MAPK1 MAPK12 MAPK14 MAPK3 MAPK8 MAPK9 MAPRE1 MAPRE2 MAPRE3 MARCKS MAS1 MASP2 MAT2A MATK MBD2 MBL2 MC4R MCC MCL1 MCM2 MCM7 MCRS1 MDK MDM2 MECOM MED1 MED13L MED19 MEIS1 MELK MEP1A MET METAP1D MFAP3L MFN2 MGAT5 MGLL MGMT MGST1 MICA MIF MITF MKI67 MLH1 MLH3 MME MMP1 MMP10 MMP11 MMP12 MMP13 MMP14 MMP15 MMP19 MMP2 MMP21 MMP25 MMP28 MMP3 MMP7 MMP9 MMRN1 MOB1A MORC1 MPG MPL MPO MPP3 MRC1 MRE11 MRGBP MS4A12 MSH2 MSH3 MSH6 MSR1 MST1 MST1R MT-ATP6 MT-CO1 MT-CO2 MT-CO3 MT-CYB MT-ND1 MT-ND2 MT-ND3 MT-ND4 MT-ND4L MT-ND5 MT-ND6 MT1F MT1G MT1X MTA1 MTAP MTDH MTHFD1 MTHFR MTHFS MTM1 MTMR3 MTNR1A MTOR MTR MTRR MTUS1 MUC1 MUC13 MUC15 MUC16 MUC2 MUC4 MUC5AC MUC6 MUTYH MYB MYBBP1A MYBL2 MYC MYCL MYD88 MYEOV MYH1 MYH9 MYLK2 MYNN MYO1A MYO3A MYOD1 MYRF MZF1 NAA10 NABP1 NAMPT NANOG NANOGP8 NAT1 NAT2 NAV3 NBN NCF4 NCOA3 NDC80 NDRG1 NDRG2 NDRG4 NDUFA13 NEDD1 NEDD4 NEDD4L NEK2 NES NEU3 NEU4 NEUROG1 NF2 NFE2L2 NFKB1 NFKBIA NGDN NHERF1 NHERF2 NKD1 NKRF NKX2-3 NLK NLRP3 NME1 NME3 NME9 NMNAT2 NNMT NOB1 NOC3L NOD1 NOD2 NODAL NOG NOL3 NOS2 NOS3 NOTCH1 NOTCH2 NOTCH3 NOX1 NOX4 NPAS2 NPM1 NPR1 NPRL2 NPY NQO1 NR1H3 NR1H4 NR1I2 NR2F2 NR2F6 NR3C1 NR3C2 NR4A1 NR4A2 NR5A2 NRAS NRCAM NRG1 NRP1 NRP2 NT5E NTN1 NTRK2 NTRK3 NTS NTSR1 NUCKS1 NUDT1 NUF2 NUMB NUP88 NXN ODC1 OGA OGFR OGG1 OLFM4 OLR1 OPRM1 ORAI1 ORC6 ORM2 OSMR OTX1 P2RY2 PABPC4 PAK1 PAK5 PAK6 PALB2 PAQR3 PARM1 PARP1 PARP11 PARP14 PARP4 PARP6 PATZ1 PAWR PAX2 PAX6 PAX8 PBK PCBD2 PCBP2 PCDH10 PCDH17 PCDHGC3 PCK2 PCNA PCSK5 PDCD1 PDCD1LG2 PDCD4 PDF PDGFB PDGFRA PDGFRL PDHA1 PDIA3 PDK1 PDPK1 PDPN PDS5B PDX1 PEBP1 PEBP4 PELP1 PENK PER1 PER2 PER3 PES1 PF4 PFDN4 PFKFB4 PGF PGK1 PGR PHACTR3 PHB1 PHLPP1 PHLPP2 PIAS1 PIAS3 PIK3CA PIK3CG PIK3R1 PIK3R3 PIM1 PIN1 PITX1 PITX2 PIWIL1 PIWIL2 PKD1 PKLR PKM PLA2G2A PLA2G4A PLA2G4C PLA2G7 PLAT PLAU PLAUR PLCB1 PLCD1 PLCE1 PLCG1 PLD1 PLD2 PLEC PLEKHG6 PLEKHO1 PLIN2 PLK1 PLPP3 PLS3 PLSCR1 PMEPA1 PML PMS1 PMS2 PNKP PNMA8A PODXL POLB POLD3 POLE POLE2 POLR1G POLR2F POMC PON1 POSTN POU2AF1 POU2AF2 POU2AF3 POU2F1 PPARD PPARG PPARGC1A PPARGC1B PPM1D PPM1L PPP1R13L PPP1R3A PPP2CA PPP2R1B PPP2R2B PRDM2 PRDX1 PRDX2 PRKAA1 PRKAA2 PRKAB1 PRKAG2 PRKCA PRKCB PRKCD PRKCG PRKCI PRKCZ PRKD1 PRKDC PRKG1 PRKN PRLR PRMT1 PRNP PRODH PROM1 PROX1 PROZ PRP4K PRR5 PRRX1 PRSS50 PRSS8 PSAT1 PSCA PSMA7 PSMB10 PSMB7 PSMB8 PSMB9 PSMC4 PSMD10 PSMD9 PSME1 PSME2 PSME3 PTBP2 PTCH1 PTEN PTGDR PTGER2 PTGER4 PTGES PTGES2 PTGIS PTGS1 PTGS2 PTH1R PTHLH PTK2 PTK7 PTP4A3 PTPA PTPN1 PTPN11 PTPN12 PTPN13 PTPN14 PTPN2 PTPN21 PTPN23 PTPN3 PTPN5 PTPRA PTPRG PTPRJ PTPRK PTPRR PTPRS PTPRT PTTG1 PUF60 PXN PYCARD PYGO1 QKI RAC1 RAD18 RAD23B RAD50 RAD51 RAD51AP1 RAD52 RAD54B RAD9A RALA RALB RAN RAPGEF1 RARB RARRES1 RASAL1 RASSF1 RASSF2 RASSF5 RB1 RB1CC1 RBFOX1 RBL2 RBM3 RECK RECQL REEP6 REG1A REG4 RELA REPIN1 RERGL RET RETN RETNLB RETREG1 RFC1 RFC3 RFLNA RFXANK RGCC RGMA RGS16 RGS2 RHBDD2 RHOA RHOB RHOBTB1 RHOBTB2 RHOC RHPN2 RICTOR RIN1 RIOX2 RIPK1 RIPK3 RMI1 RNASE1 RNASEL RND3 RNF111 RNF14 RNF2 RNF43 RNF7 ROBO1 ROBO2 ROBO4 ROCK1 ROCK2 ROR2 RPH3AL RPL18 RPL29 RPRM RPS27L RPS6KA1 RPS6KA2 RPS6KA5 RPS6KA6 RPS6KB1 RPS6KB2 RRBP1 RREB1 RRM1 RRM2 RRM2B RSF1 RSPO2 RSPO3 RUNX1 RUNX3 RUVBL1 RUVBL2 RXRA RXRG RYR3 S100A10 S100A11 S100A14 S100A4 S100A6 S100A8 S100A9 S100B S100P SAA1 SACK1E SACK1H SALL4 SAPCD2 SASH1 SAT1 SAT2 SATB1 SATB2 SCD SCG5 SCGB2A1 SCN5A SCRIB SCRN1 SCYL1 SDC1 SDC2 SDCBP SDHB SDHD SEC61B SECISBP2 SEL1L SELE SELENBP1 SELENOP SELENOS SELL SELP SEMA3B SEMA3F SEMA4C SEMG1 SENP1 SERPINA1 SERPINA10 SERPINA12 SERPINA4 SERPINB6 SERPINE1 SERPINF1 SET SETD1A SETD1B SF3B1 SFN SFPQ SFRP1 SFRP2 SFRP4 SGCE SGO1 SH3GL3 SH3GLB1 SHBG SHC1 SHMT1 SHROOM2 SIK1 SIK3 SIM2 SIPA1 SIRT1 SIRT6 SIX1 SKIL SKP2 SLC10A2 SLC16A1 SLC16A4 SLC16A7 SLC19A1 SLC22A2 SLC22A3 SLC22A4 SLC22A5 SLC23A1 SLC23A2 SLC25A28 SLC26A2 SLC29A1 SLC2A1 SLC35B2 SLC35B3 SLC35C1 SLC39A14 SLC5A1 SLC5A8 SLC6A4 SLC7A1 SLCO1B1 SLCO1B3 SLFN11 SLIT2 SLURP1 SMAD2 SMAD3 SMAD4 SMAD7 SMAP1 SMARCB1 SMARCC2 SMC1A SMC2 SMC3 SMO SMPD1 SMUG1 SMURF1 SMYD3 SNAI1 SNAI2 SNCG SND1 SNRK SNTA1 SNX1 SOCS2 SOCS6 SOD1 SOD2 SOX17 SOX2 SOX4 SOX7 SOX9 SP1 SP3 SP4 SPARC SPARCL1 SPART SPATA13 SPDEF SPEN SPHK1 SPHK2 SPIDR SPINK1 SPINT1 SPN SPP1 SPRR1B SPRR3 SPRY2 SPTAN1 SQSTM1 SRC SRI SRP9 SRPRB SRSF1 SRSF10 SRSF3 SRSF6 SSH1 SSH2 SSTR2 ST13 ST14 ST18 ST6GAL1 ST8SIA2 STAT3 STAT5A STAT5B STAT6 STC1 STC2 STEAP2 STIM1 STIM2 STK11 STK17B STK31 STK4 STMN1 STOML2 STRAP STUB1 SUCLA2 SUGT1 SULT1A1 SULT1A2 SULT2B1 SURF6 SUSD6 SUZ12 SYK SYNE2 SYNJ2 SYP TAC1 TACR1 TACR2 TACSTD2 TAF1B TAGLN TAP1 TAPBP TARBP2 TAS2R14 TAS2R38 TBR1 TBX3 TBX5 TBXT TCF3 TCF4 TCF7 TCF7L2 TCN2 TDG TDP1 TEK TENT5A TERF1 TFAP2A TFAP2E TFAP4 TFF1 TFF3 TFPI TFPI2 TFR2 TFRC TGFA TGFB1 TGFBR1 TGFBR2 TGFBR3 TGM2 THAP11 THBS1 THBS4 THPO THSD1 TIA1 TIAM1 TIGAR TIMP1 TIMP2 TIMP4 TIRAP TJP1 TJP2 TK1 TKTL1 TLE1 TLE6 TLR2 TLR3 TLR4 TLR5 TM4SF4 TMEFF2 TMEM158 TMEM25 TMEM8B TMEM97 TMPRSS4 TMSB4X TNC TNF TNFAIP3 TNFAIP6 TNFAIP8 TNFRSF10A TNFRSF10B TNFRSF11A TNFRSF17 TNFRSF19 TNFRSF1A TNFRSF1B TNFRSF25 TNFRSF4 TNFRSF6B TNFRSF9 TNFSF10 TNFSF11 TNFSF12 TNFSF13 TNFSF9 TNK2 TNKS TNKS2 TNN TNS3 TNS4 TOM1L1 TOMM34 TOP1 TOP2A TP53 TP53BP1 TP53BP2 TP63 TP73 TPBG TPD52 TPH2 TPM1 TPMT TPP1 TPT1 TPX2 TRA2B TRAF1 TRAF2 TRAK1 TRAP1 TRG TRIB3 TRIP6 TRMT9B TRO TRPC1 TRPM7 TRPS1 TRPV6 TSC1 TSC2 TSLP TSPAN1 TSPAN8 TSPO TTK TTYH2 TUBB3 TUBB4B TUBB6 TWIST1 TWIST2 TXN TXNDC5 TXNDC9 TXNL1 TXNRD1 TXNRD2 TYMS UBB UBD UBE2C UBE2Q1 UBR5 UBXN11 UCHL1 UCP2 UGT1A1 UGT1A6 UGT1A7 UGT1A8 UGT1A9 UGT2B15 UGT2B7 UHRF1 UHRF2 UMPS UNC5C UNG UPB1 USP22 USP28 UTS2R UVRAG VANGL1 VASH1 VCAM1 VCAN VDR VEGFA VEGFC VEGFD VHL VIM VIPR1 VMP1 VNN1 VPS13A VPS35 VTCN1 VWA2 VWF WASF3 WDR76 WHRN WIF1 WIPF1 WLS WNK1 WNT1 WNT11 WNT2 WNT2B WNT3 WNT3A WNT5A WNT9A WRAP53 WRN WSB2 WT1 WWOX WWTR1 XAF1 XAGE1B XIAP XK XPA XPC XRCC1 XRCC2 XRCC3 XRCC4 XRCC5 XRCC6 YAP1 YBX1 YES1 YPEL3 YY1 ZBTB16 ZBTB33 ZBTB7A ZBTB7B ZDHHC9 ZEB1 ZEB2 ZFHX3 ZFP36 ZG16B ZKSCAN3 ZMIZ1 ZMYND10 ZNF143 ZNF148 ZNF281 ZNF492
